Source: Rummagene, which extracts columns of genes from supplementary tables. Genes are given as human symbols even where the study used another organism, and not in the table's order.

Genes (643): AAAS ABCD3 ABCG4 ABHD8 ABR ACADVL ACKR3 ACVR2A ADAM32 ADAMTS12 ADAMTSL4 ADRA1B ADRB2 AIPL1 AIRIM AKR1B10 AKR1C1 AKR1C3 AKT1S1 ALDH1L2 ALG12 ALPK3 AMFR AMIGO2 ANKHD1 ANKRD1 ANKRD12 ANKRD36B ANTXR2 ANXA10 AP2M1 APELA APLN APOBEC3D APOL3 APOLD1 APPL2 AQP8 ARFIP2 ARHGAP32 ARL15 ASB12 ASB5 ASCL5 ASGR1 ATL1 ATP6V1A AXL BACH2 BANF1 BAX BCL9L BFSP1 BIN2 BMP15 BMP3 BNIP3L BRCA2 BRINP2 BSG BTBD2 BTNL8 C11orf87 C1QTNF1 C1orf105 C20orf173 C3orf70 C4orf17 C4orf46 C6orf62 CA11 CABYR CACNA1F CACNG3 CALCOCO1 CALR CAMK2N2 CAPG CAPN12 CAPNS1 CAPRIN2 CASQ2 CBX3 CC2D2B CCDC110 CCDC116 CCDC142 CCDC170 CCDC178 CCDC8 CCDC85C CCK CCL2 CCL25 CCL26 CCPG1 CCR4 CCRL2 CD180 CD19 CD1C CD207 CD5L CD83 CD8A CDA CDC42SE1 CDCA2 CDCP1 CDK17 CDK5R2 CDT1 CEBPE CELSR2 CENPB CEP290 CHAC1 CHEK2 CHI3L1 CHPF CIZ1 CLDN7 CLEC1A CLEC3A CLINT1 CLPTM1 CMTM8 CNN3 COL14A1 CORT CPA5 CPED1 CPN2 CPNE1 CPSF1 CRABP2 CREB3L1 CRIP2 CRYGN CSN3 CST4 CTNNB1 CTSK CTSZ CTTN CXCL1 CXCL6 CYB5R3 CYP11B2 CYP27B1 CYP4F12 DACT1 DAGLB DAPK1 DARS1 DCLK1 DDIT4 DDIT4L DDR2 DENND1C DGKA DHRS3 DHX9 DIO3 DLG4 DLST DMKN DNER DNM1 DNMT3L DPP4 DRAP1 DRD5 DYNLRB2 E2F5 EDEM1 EDNRA EGR3 EI24 ELSPBP1 EMD EMP3 ENPP4 EP300 EPHX1 EPSTI1 ERI3 ERLIN1 ERRFI1 ERVMER34-1 ETFB ETV1 EYA2 EYA4 F13A1 FAAH2 FABP2 FAHD1 FAM131C FAM162B FAM163A FAM9C FANCG FAT1 FAT4 FBXL22 FBXO17 FBXO46 FGF17 FGF8 FGFRL1 FKBP9 FLI1 FLOT2 FOXC1 FOXH1 FZD3 GABPA GGT5 GH1 GHRH GIPC1 GJA8 GKN2 GLYATL2 GNG8 GPC4 GPR3 GPR50 GPX3 GRHL2 GSTM2 GSTM4 GTF2I H3-3A HAAO HAMP HCRTR2 HECTD3 HIGD1B HIPK1 HK2 HLA-DQB2 HMGA1 HMGCS2 HNRNPL HOATZ HOMER2 HPCA HSD17B6 HSF2 HSP90AB1 HSPB1 HSPB6 HTRA4 IFI35 IFI44 IFIT3 IFT70A IFT88 IGF2R IGFBP4 IL16 IL17RB IL1B IL1R1 IL1RAPL2 IL25 IL26 INPP5A INSL6 INSM2 IRF3 IRF9 IRX3 ISG15 ISLR ITGA2 ITGA5 ITIH5 ITLN1 IVL JAM3 JDP2 JMY JUND KCNA4 KCNE2 KCNG2 KCNK4 KCNK6 KCNN1 KCNS1 KCTD15 KCTD18 KDM7A KHDC3L KIAA0232 KIF21B KIF2C KLF13 KLHDC3 KLHDC9 KLK5 KNTC1 KRT36 KRTAP4-12 KRTAP4-2 KYNU LAIR2 LCE3D LCN10 LCN12 LDB3 LENEP LGALS4 LHX3 LINGO1 LMAN1 LRRC25 LRRC56 LRSAM1 LTA LTC4S LTF LY6E LZTS3 MACROH2A2 MAP2 MAP4K2 MAPKAPK2 MAZ MBNL2 MDK MET MEX3B MIX23 MKNK2 MLF2 MN1 MOGAT2 MOXD1 MRGBP MRPL47 MSLN MSS51 MTFR2 MUC2 MX1 MYO1G MYOZ1 NABP2 NALF2 NANOS1 NAP1L2 NAPA NAT14 NBEA NBPF4 NCSTN NEUROD6 NEXN NFS1 NHERF2 NHS NKX2-5 NLGN4X NME7 NOG NONO NPHS1 NPM3 NR3C2 NUCB1 NUTM1 NXT2 NYAP1 NYNRIN OAS1 OAS2 OAS3 OCA2 ODAD1 OPLAH OPTC OR10C1 OR2S2 OSCAR OTUD6B P2RY6 PABPC3 PALLD PAQR7 PARP14 PATE2 PCDH19 PCDHB14 PCDHB15 PCDHB2 PCDHB5 PCDHGA3 PCDHGC3 PCGF1 PCSK5 PDE4B PDGFA PDPK1 PEAR1 PFN1 PGLS PGLYRP2 PIRT PKIA PKM PKN1 PLA2G2D PLA2G3 PLA2G4D PLAC9 PLAU PLD3 PLD6 PLEC PLK1 PLK4 PLTP PMEPA1 PNPLA2 PNPLA6 POLI POLR3E PPP1R3C PPP2R1A PPP3R1 PPP4C PRAF2 PRAP1 PRB4 PRDM1 PRDM7 PRG2 PRKCSH PRKG2 PRM2 PRPF39 PSKH2 PSMB9 PSMC3 PSPH PTGR1 PUF60 PXDN PYDC1 QPCTL RAB11B RAB12 RAB27B RAB33B RAB3IL1 RAB8A RALYL RAMP1 RANGAP1 RASSF2 RAX RDH16 RDH8 REC114 RELT RGS17 RGS18 RGSL1 RHCG RIGI RNF151 RNF26 RNGTT RNPEPL1 ROR2 RPL38 RPL3L RTP4 RUSF1 RUVBL1 S100A14 S1PR1 SACS SAMD12 SAMHD1 SBNO2 SCAF1 SCARA3 SEC22B SEC61A1 SECTM1 SELENBP1 SEMA3G SERPINA10 SET SGCG SGK1 SH3RF2 SHD SHISA5 SHOX SIRPD SIRT1 SKI SKP2 SLC22A15 SLC22A3 SLC25A39 SLC35A4 SLC39A7 SLC43A3 SLC4A2 SLC51B SLC52A3 SLC6A9 SLC7A3 SLCO4A1 SMAD3 SMCO4 SMIM22 SMIM24 SMKR1 SORBS3 SOWAHC SPAG11A SPATA16 SPIN3 SPPL2C SPRR2B SRD5A3 SRSF6 STARD9 STAT1 STIP1 STRN3 STX16 STX5 SUPT16H SUSD2 SYBU SYT16 SYT4 TAF1D TAF1L TAGLN3 TAS1R2 TBC1D28 TBC1D32 TBL1Y TBX21 TCL1A TECTB TES TEX13B TGFB1I1 THBD TIFAB TK1 TLCD2 TMEM128 TMEM150C TMEM170B TMEM171 TMEM214 TNF TNFSF4 TNNI2 TNS4 TP53 TPX2 TRAPPC1 TRHDE TRIB3 TRIM21 TRIM28 TRIP10 TRPV2 TSPAN2 TSPYL4 TTYH1 TUBB2B TUBG1 TUBGCP6 TULP4 TXNDC11 TXNDC16 UBA1 UBE2L6 UBXN11 UBXN8 UCN3 UHMK1 UNC5B UNC79 USF1 USP10 USP18 VAMP2 VAV1 VLDLR VMP1 VPREB1 VWA3A WBP2 WDFY4 WDR87 WDSUB1 WNT9A XAGE2 XXYLT1 YBX2 YJEFN3 YWHAE ZBED5 ZBTB2 ZBTB41 ZBTB48 ZCWPW1 ZDBF2 ZNF155 ZNF205 ZNF280A ZNF281 ZNF304 ZNF317 ZNF345 ZNF425 ZNF490 ZNF506 ZNF516 ZNF546 ZNF571 ZNF616 ZNF628 ZNF708 ZNF785 ZNF793 ZNF850 ZYX
Column: peerj-10-13355-s002.xlsx-Sheet1-Additional_file_2_All_differentially_expressed_genes_identified_between_young_and_old_donors
Caption: expressed mRNAs (DEMs) were identified between the samples isolated from middle-aged and elderly groups (**File S2**)  All differentially expressed genes identified between young and old donors  Click here for additional data file

Paper: PMC9037136
